Paper: PMC8773541
Source: Rummagene, which extracts columns of genes from supplementary tables. Genes are given as human symbols even where the study used another organism, and not in the table's order.

Column: cancers-14-00290.nxml--Type_of_CLDN
Caption: monoclonal antibody and is chimeric with the human IgG1 constant region for clinical application (**Table 2**)  Clinical trials associated with IMAB362-PILOTMONOFASTGLOW
Genes (12): CLDN2, CLDN7, CLDN1, CLDN10, CLDN11, CLDN4, CLDN17, CLDN3, CLDN23, CLDN14, CLDN6, CLDN18
